Paper: PMC5661485
Gene lists read by software from the paper's tables and supplementary files (Rummagene). Names were converted to human gene symbols, whatever the organism studied; row order is not kept.

Column: ol-14-05-6001.nxml--Gene_symbol; ol-14-05-6001.nxml--Gene
Caption: BestKeeper. The genes with the smallest geometric means were identified as the most stable (**Table VI**)  Final ranking of 10 candidate reference genes in all transitional cell carcinoma samplesRPS23TPT1RPS13UBCACTBATP5BUBBRPL13AGAPDHCFL1
Genes (18): ACTB, ATP5F1B, CFL1, GAPDH, HPRT1, HSP90AB1, POLR2A, PPIA, RPL13A, RPS13, RPS23, S100A6, SDHA, TBP, TMBIM6, TPT1, UBB, UBC

Column: ol-14-05-6001.nxml--Gene_name; ol-14-05-6001.nxml--Gene_name_1; ol-14-05-6001.nxml--Gene_name_2; ol-14-05-6001.nxml--ΔCq; ol-14-05-6001.nxml--Ge_Norm; and 3 more
Genes (10): ACTB, ATP5F1B, CFL1, GAPDH, RPL13A, RPS13, RPS23, TPT1, UBB, UBC
